Gene lists read by software from the paper's tables and supplementary files (Rummagene). Names were converted to human gene symbols, whatever the organism studied; row order is not kept.

Genes (9): LALBA, UXT, CSN3, BTN1A1, CSN2, LRBA, GAPDH, CSN1S1, ACTB
Column: 11626_2013_Article_9711.pdf-1-Unnamed_0

Paper: PMC4047483
